Paper: PMC6854890
Gene lists read by software from the paper's tables and supplementary files (Rummagene). Names were converted to human gene symbols, whatever the organism studied; row order is not kept.

Column: 12882_2019_Article_1598.nxml--Gene_Name
Caption: We quantified totally 123 ECM associated proteins, 7**4**  Significant ECM- associated proteins between IgAN vs Control proteinsAZU1SPP2MPOELANEMMP9DEFA1S100A8CLUS100A4CTSGANXA3APOETGM2S100A9MMP2ANXA1AMBPCD59SERPINH1S100A11APOA4SERPINA3B2MPPIAANXA2PEBP1SERPINB9CA2LGALS3BPHRNRSDC4ITIH5
Genes (32): DEFA1, CTSG, APOA4, APOE, LGALS3BP, SERPINA3, ELANE, S100A4, HRNR, MPO, SERPINB9, B2M, MMP2, SPP2, ANXA3, CD59, PPIA, CA2, S100A8, S100A9, CLU, SDC4, AMBP, ANXA2, SERPINH1, MMP9, ANXA1, PEBP1, S100A11, ITIH5, AZU1, TGM2

Column: 12882_2019_1598_MOESM2_ESM.docx-0-Gene_Name
Caption: extracellular matrix if the protein were 1 found in the Matrisome project database (10, 10**2**)  Additional file 2:Table S1. ECM proteins identified in our study (179) arranged by highest change fold between IgAN and control
Genes (178): PAPLN, C6, SERPINB1, TGFBI, TINAGL1, CTSZ, ANXA6, LPA, LAMA1, S100A6, LGALS8, TGM3, C7, GPI, C8G, HTRA1, APCS, B2M, CST3, AGRN, PLXNB2, ANGPTL6, LAMA5, FN1, MPO, VWF, SPP2, ANXA2, ANXA1, COPA, PPIA, FGG, F9, SERPINB3, COL6A1, NID2, SERPINB6, RBP4, VTN, C1QC, SERPINH1, HSD17B12, S100A10, SDC4, ITIH4, COL12A1, SERPINF2, APOE, F13A1, SERPIND1, MMP2, LGALS7, TTR, AZU1, TF, LGALS1, EMILIN1, FGB, NPNT, CD109, ANXA5, COL6A3, COL1A2, KNG1, FGF1, F2, FBN1, PEBP1, C3, PLG, AGT, EFEMP1, FLG, FGL1, THBS1, S100A11, POSTN, C8A, C8B, NTN4, LYZ, HCFC1, NTNG1, COL18A1, PRG2, FGA, SORD, PTGDS, F13B, AMBP, LAMB1, CTSG, ECM1, HRNR, DEFA1, CD59, ALB, CLEC14A, S100P, CSTB, ELANE, ANXA3, IGFBP7, IGFALS, FLG2, COL4A4, DST, MMRN2, MUC5AC, DCD, ANXA4, GNAS, HP, S100A9, SERPINF1, SERPINA3, COL4A5, HSPG2, ANXA7, COL4A3, APOA1, C1QB, ITIH1, FBLN5, COL6A2, S100A8, MMP9, LRP2, PXDN, CSTA, LUM, A2M, MFAP2, SERPINA1, ANXA11, THSD4, APOA4, LGALS3BP, SBSPON, COL15A1, CLU, NID1, SERPINB9, HPX, SERPINC1, LAMB2, FBN2, FBLN2, GSN, GPX3, INHBE, LGALS3, COL4A1, SAA1, FBLN1, ITIH2, CA2, CNP, TGM2, CFHR5, ADAM10, C9, CTSD, S100A4, LAMC1, CRNN, APOC3, COL4A2, SERPING1, LMAN1, C5, LAMA2, TNC, VWA1, CSPG4, ITIH5, HRG, FLT1
